Source: Rummagene, which extracts columns of genes from supplementary tables. Genes are given as human symbols even where the study used another organism, and not in the table's order.

Genes (16): RAD50 RAD51C CHEK2 MSH6 PALB2 PMS2 BRIP1 BRCA1 ATM BRCA2 MLH1 MRE11 BARD1 XRCC2 TP53 NBN
Column: v1.xml-Table_3-Unnamed_0

Paper: PMC7442213
